Paper: PMC5103943
Source: Rummagene, which extracts columns of genes from supplementary tables. Genes are given as human symbols even where the study used another organism, and not in the table's order.

Column: ol-12-05-3285.nxml--Unnamed_0
Caption: DE genes and dysregulated genes was obtained. The 26 common genes are listed in **Table V**  Common genes between differentially expressed genes and dysregulated genes of hepatocellular carcinomaPLCB1PDGFRACYP2C9CYP2C8CYP1A2CYP2B6GSTZ1ADH1BADH6CYP3A4CYP2E1ADH1ACCNB1AURKADCNASPMRACGAP1LPATOP2ACENPFGMNNCDKN3NUSAP1ECT2CTHAFP
Genes (6): CYP2B6 CYP2C8 CYP2E1 CYP3A43 GMNN PLCB1

Column: ol-12-05-3285.nxml--Symbol
Genes (26): ADH1A ADH1B ADH6 AFP ASPM AURKA CCNB1 CDKN3 CENPF CTH CYP1A2 CYP2B6 CYP2C8 CYP2C9 CYP2E1 CYP3A4 DCN ECT2 GMNN GSTZ1 LPA NUSAP1 PDGFRA PLCB1 RACGAP1 TOP2A
